Paper: PMC12634564
Source: Rummagene, which extracts columns of genes from supplementary tables. Genes are given as human symbols even where the study used another organism, and not in the table's order.

Column: fnins-19-1682274.nxml-Table_2-Gene_names
Genes (32): ALDOA, APLP1, APOE, AXL, CADM1, COL4A2, EXTL2, FAH, GDF11, GOLM1, HPRT1, ICAM5, IGFBP4, IGFBP5, LRP11, LRRN1, LSAMP, MATN2, MGAT2, NPTN, NXPH1, PCDHAC2, PRKCSH, PTGDS, QSOX1, SBSN, SEMA3C, SERPINI1, SPP1, TRHDE, VIM, VWC2

Column: fnins-19-1682274.nxml-Table_3-Gene_names
Genes (10): AFM, APOM, C4BPA, C8A, CFB, CFI, CUTA, IGFBP3, KNG1, KRT9
